Gene lists read by software from the paper's tables and supplementary files (Rummagene). Names were converted to human gene symbols, whatever the organism studied; row order is not kept.

Genes (26): OAS3, RTP4, OAS1, ISG15, RSAD2, LAMP3, DDX60, XAF1, MX1, TRIM6, OAS2, SERPING1, CXCL10, OASL, EPSTI1, IFITM3, SPATS2L, HERC5, LY6E, IFIT3, HES4, IFI44L, OTOF, IFIT1, IFI44, BATF2
Column: v1.xml-Table_1-Gene_Name

Genes (24): VCP, REEP5, SNRPD3, RPLP0, RPL13A, GAPDH, GPI, UBC, PSMB2, RAB7A, ACTB, B2M, CHMP2A, PPIA, HSP90AB1, TFRC, LTAP1, PGK1, LDHA, GUSB, PPIH, HPRT1, PSMB4, NONO
Column: v1.xml-Table_2-Gene_Name

Genes (9): MFAP5, DLK1, NRK, MMP2, SVEP1, IFI27, CDH19, SIGLEC1, EPHB2
Column: v1.xml-Table_4-Gene_symbol

Genes (9): PTGDR2, EDAR, FCER1A, CD1C, CHRNA3, SNAI3, CD1E, GSTM1, TPSAB1
Column: v1.xml-Table_5-Gene_symbol

Paper: PMC6310077
